Paper: PMC2667434
Gene lists read by software from the paper's tables and supplementary files (Rummagene). Names were converted to human gene symbols, whatever the organism studied; row order is not kept.

Column: 1755-8794-2-15.nxml--Symbol
Caption: data to identify various cellular processes affected by hypoxia according to Gene Ontology (GO) annotation[**3**]  DEAD and DEAH helicases down-regulated in response to hypoxiaDDX1DDX5DDX10DDX17DDX18DDX19ADDX21DDX27DDX28DDX31DDX39DDX42DDX52DDX55DDX56DDX58DHX29DHX33DHX36DHX9
Genes (20): DDX1, DDX10, DDX17, DDX18, DDX19A, DDX21, DDX27, DDX28, DDX31, DDX39A, DDX42, DDX5, DDX52, DDX55, DDX56, DHX29, DHX33, DHX36, DHX9, RIGI
